Source: Rummagene, which extracts columns of genes from supplementary tables. Genes are given as human symbols even where the study used another organism, and not in the table's order.

Genes (28): BTC, CCL11, CCL2, CCL3, CCL4, CCL5, CCL7, CXCL1, CXCL10, CXCL2, CXCL5, IL10, IL13, IL17A, IL18, IL2, IL22, IL27, IL3, IL31, IL4, IL5, IL6, IL7, IL9, LIF, TNFSF11, TNFSF13B
Column: mbio.03065-23-s0004.docx-0-Unnamed_0; mbio.03065-23-s0005.docx-0-Unnamed_0; mbio.03065-23-s0006.docx-0-Unnamed_0; mbio.03065-23-s0007.docx-0-Unnamed_0

Paper: PMC10865978
